Paper: PMC6963943
Gene lists read by software from the paper's tables and supplementary files (Rummagene). Names were converted to human gene symbols, whatever the organism studied; row order is not kept.

Column: medicines-06-00102.nxml--Enzyme
Caption: examples of sialyltransferases important in cancer include ST6GAL1; ST3GAL4 ST3GAL6 and ST6GalNAc1/2 (summarised in **Table 1**)  Key examples of sialyltransferases important in cancerST6GAL1ST3GAL4ST3GAL6ST6GALNAC1ST6GALNAC2
Genes (5): ST3GAL4, ST3GAL6, ST6GAL1, ST6GALNAC1, ST6GALNAC2
